Paper: PMC6691104
Gene lists read by software from the paper's tables and supplementary files (Rummagene). Names were converted to human gene symbols, whatever the organism studied; row order is not kept.

Column: 41598_2019_48002_MOESM2_ESM.xlsx-Supplementary_Table_S1a-Unnamed_1
Caption: and cognitive processes related to communication and elusive behaviors (Table 1 and Supplementary Table **S1c,d**)  Supplemetary Table S1
Genes (739): ACTR6 RET NHLRC2 FCER1G GPD1L OR4S1 TOMM40L CD79B SLC37A4 GPR19 SRSF6 SLC30A4 NUB1 ABTB3 PICK1 EPB42 TTC39A GTSF1L WDFY2 TBC1D5 MPST GCAT MAPDA ZNF331 IDE EMP1 MED13L SSTR3 SAMD4B DPYSL4 GPRC5D NCCRP1 FUOM RIMS4 MAB21L3 ZNF354A GALNT11 ZNF106 ANKRD1 GRHL2 PSMC5 TP53BP1 CPED1 MAP3K3 NLRP9 AMIGO1 MOV10 YTHDC2 EIF3L TGM7 PPIP5K1 SOX10 NECTIN1 NR1H4 HNF4A CCDC106 PLA2G6 ZNF784 HINFP TNKS2 TSPAN12 C19orf47 CSF1 TST LCMT2 ALX3 ZNF793 TOX2 BCL2L14 EPS8L3 KPNA3 UBR1 AMPD2 ALLC RTCB ELAC2 SLC5A8 CCNP MRPL19 H1-0 CTNNB1 KCNH6 GNAT2 HTR7 CASQ2 TMPRSS6 PATL2 NLRX1 SPTBN5 SCART1 CDKN1B ZNF212 SMARCB1 SLC16A1 ATP7B ANKRD63 B4GALT3 DCAF7 USP40 EZH2 ZDBF2 TOP3B PLA2G4E PPM1J PLCXD2 USP21 ADAMTS4 SMARCD2 NDUFA3 CASQ1 ZC3H7A WNT16 PLPPR5 VSTM1 DISP2 CPNE3 USH1C ZNF566 LRFN1 RPS13 HMBS GMFG ULK1 AFG2B CBL NCSTN RSL1D1 PTPRH RFK BUB1B KCNJ9 NLRP5 ZNF662 C22orf23 NGF DDX20 C1QTNF5 ANKRD54 RHOC MFAP1 KCNRG DUSP16 FCER1A IRS1 CEP78 RMND5B DERL3 OSER1 NEK3 IVD GPR61 SOX6 CXCR5 FRMD5 RPL11 MANSC1 ZNF382 ZNF706 ZNF582 CSGALNACT2 PXDN VWA2 CD96 MGA PWP1 DYNC1LI1 ALG8 OR4X1 DUOX2 ZNF268 TUBGCP4 SBK3 NKTR TLK2 SNX29 SUPT5H GPR176 NHLH2 IL2RB DUOX1 TNFRSF17 EPN1 TRAK1 PEG3 SMIM17 HDAC4 PEA15 FAM3C BORCS5 FAM237A ZFP36 ZNF260 AKAP13 NDUFS1 THRSP MFRP PHLDB2 DEDD INPP5A LGALS1 DYRK1B ARL1 WDR77 RPS7 KCNK15 DNAJC17 COMMD1 CCT4 NCALD STARD9 OSBPL9 VPS39 GARIN6 ZNF70 R3HDML NAT14 ENTPD3 RMDN3 MAP1A TNNI3 OTX1 TLCD5 MMP11 KNDC1 OSBPL10 POU2F3 FIZ1 TERB2 BCHE BDH1 SERINC4 TRIM29 CRYGN DUOXA1 WNT2B PLCL2 BLTP3B RNF11 DGKD SVOPL COPB1 WWP1 ESRP1 ANKLE2 PRKCG ING3 MFNG TSLIG3B LITAF CAPZA1 SHF PLA2G4D HABP2 NYAP2 SNN JAKMIP3 FAF1 ARL11 TFPT TDRD3 CCDC70 DRC11 ZC3HAV1 LYZL4 MBOAT7 KCNC4 THY1 APCS CHCHD10 VPS54 STRIP1 ZFP14 FITM2 OR4C5 MCAM LENG1 SEC22C ECHS1 IGSF8 AGAP1 ACP7 AFAP1L2 MYADM CX3CR1 SIPA1L1 TTYH1 PLEKHG2 ST7L FBXW8 CFAP45 ABCC6 VRK2 ZNF829 FAM161A MOBP USF1 ARHGAP44 N4BP3 PLA2G4F MRTFB TRIM24 PUS1 OR4B1 NLRP12 OR4C45 MMP17 MC5R MSRB2 GNAI3 SLC25A26 MAPK1 TACO1 SGK2 CD247 ZNF621 TTC9B LRP6 KIF11 HHATL GADL1 ADORA3 BMP4 GPRC5A CARD10 XXYLT1 NR1I3 SFSWAP ELL3 SORD DDX51 EXOC6 RAC2 DDX47 FSIP1 PLEKHA7 ZNF282 RBMS3 ETV6 PELI1 FASTKD2 TIMP3 CMKLR2 SATB1 CNBD1 KNSTRN RNMT OTOG PHYKPL SERINC3 PTPRJ PTPRT CPPED1 TSEN34 SPRYD7 MDH1B CIMAP3 ZNF865 SPRED1 CNGB3 CHST14 KCNJ11 DLG1 CCK SLAMF9 RCSD1 ABLIM1 GSPT1 PAF1 TXNDC11 KCTD17 INO80D U2AF2 ELFN2 TAGLN2 PLCB2 TNNT1 COX6B2 C1orf185 USP35 NECTIN4 CLEC16A TGFBR2 UPK2 BAIAP2L2 STRC NEK5 RHOV CNIH1 ZNF398 EN2 MMP16 ABCG4 RHEB NARS2 PIGM HSPBP1 LGALS2 PSMC4 SS18L2 ZNF529 VANGL2 TMC4 PIK3C2A THSD1 LRWD1 ANHX TTPAL RMDN1 DLL4 VPS11 SPG11 KCND3 ADAM8 FBXO27 CACNG7 TRIM69 NDUFS2 EHBP1 TACR1 KLHL25 B4GALT7 KNL1 EXD1 GASK1A SLC1A4 GANC USP2 POLR2F ANO4 DCLRE1A BLOC1S6 PPP1R3C UTP20 VPS18 ZSCAN29 FBL CENATAC SLC17A8 ZNF786 CD244 SSC5D CDC42EP1 RTF1 TENT5A OR4X2 TRAPPC4 FBXO7 BMF ZFP82 VPREB1 GAS2L3 SCYL2 SLAMF8 POLE OR10J5 RAP1A TGM5 TRPM8 MYBL2 PDE3B LENG8 POMGNT2 KMT5C ALKBH4 DYTN PPP6R1 MROH2A C15orf62 BAHD1 CYP8B1 CACNG8 CYTH4 GSG1 CCNDBP1 FAM234B TPO CYB561 HYOU1 GBX2 CFAP46 PRDM4 SORL1 MARCHF5 CCDC9B EVA1A MYOCD RAB1A TMEM190 ZNF462 ACTR2 PRPF31 SH2B2 RPS9 WDPCP CMTM6 EIF2AK4 MDH1 CD84 ADGRA1 BRSK1 SEH1L BTAF1 OR4C3 ERCC4 AGBL1 DRC12 CALCB ZNF140 MYRIP TANC2 SLC22A15 NUSAP1 VIPR1 EHD4 SLAMF7 CCR8 PCGF5 DUOXA2 NHERF4 HNRNPAB NLRP13 JMJD7 STK32C TRAPPC12 CEP68 WDR76 CAB39L ZNF71 EBPL OIP5 PRKAA2 PLEKHS1 NPAS2 NUCB2 IFT56 GALNTL5 PCDH10 VANGL1 OR4C12 FOXR1 CDH17 CYP2R1 LY9 GALNT9 RPL31 ACKR2 OVGP1 MIMS1 VPS36 INPP5D PPM1F NRAP APOD PAK4 COXFA4L3 SNTG2 PSAT1 AFTPH RAD23B RPP30 CHIA CDKN2C GOLM2 ZFYVE19 SHISA7 RPS16 ADA ATXN7L2 IFT52 ATP6V0A4 BPIFC CUL1 FCGBP CREBL2 SRP14 CHAC1 RHBDD1 UGP2 SLC25A38 PLD3 SPP2 ACKR3 PFDN2 ASB18 ZNF385D TMEM17 CNOT11 POU2F1 CACNG6 HHEX LIMD2 DPAGT1 RASGRP1 POLR2J FCAR ATG16L1 TDRD1 B3GNT2 RFX8 ISOC2 GPA33 HNRNPF NECTIN3 CASP7 SPIC CHFR CLK4 CHP1 CDAN1 SYPL2 SLC16A8 TNS1 BCL9L ABCC1 SPINT1 RDH13 KCND2 ADGRD1 GOLGA3 FCRL6 ASB1 APOLD1 IFT54 SH3YL1 ALG11 GNA14 L3MBTL1 KLHL40 TAGLN3 ARHGAP30 PPP1R12C VIRMA GCNT1 GSTM3 SLITRK3 ZBED2 AHCYL1 ZNF605 CTTNBP2NL OAF ATP1A2 ZNF524 TMEM87A CTDSPL2 NIT1 HYPK GDAP1L1 GATM INO80 CNOT3 SYT5 ADAM23 DDX42 CRP IL11 TMEM150B ZCWPW2 LRRC27 ZNF26 ZNF461 SLC6A17 MIF F11R LRIG1 ZNF628 CCDC47 POLE4 PPOX PRKRIP1 SAG UGT1A1 GEM KIAA1549 DLL3 THBS1 KCNJ10 COPA SCN4A ARHGEF12 TIMM50 LRIG2 PRUNE2 NOC4L MRC2 VPS13A DPYD COLEC11 TMEM18 GH1 EPS8L1 TMEM62 VSIG8 SLAMF1 C2CD2L CREG1 RNFT2 EPS15 TRIM13 UBN2 ZNF580 ORAI2 ARMC3 APOA2 PXMP2 SPRING1 CALY SERTAD2 ZNF581 STRADA MAEL TBC1D8 SI GMFB P2RX2 ZNF620 TWIST2 IBTK CPO PHF11 SLC2A11 CMTM7 KCTD14 CCN5 EIPR1 SBK2 VENTX TUBGCP2 AKT2 PDIA4 PWWP2B VPREB3 NHP2 LENG9 KCTD21 UBE2S ULK4 CCDC186 FTSJ3 HECTD2

Column: 41598_2019_48002_MOESM2_ESM.xlsx-Supplementary_Table_S1a-Unnamed_2
Caption: and cognitive processes related to communication and elusive behaviors (Table 1 and Supplementary Table **S1c,d**)  Supplemetary Table S1
Genes (793): LRIG2 ZDBF2 FBXO7 PRUNE2 BLOC1S6 PPP6R1 ZNF580 SLC37A4 SLAMF9 UGT1A1 RTCB ZNF865 MRTFB ISOC2 ZNF106 BDH1 TRAK1 FSIP1 FCAR PCDH10 NUB1 VPREB1 SLC6A17 SNTG2 H1-0 PHLDB2 PAF1 ABHD10 NDUFA3 BMF INPP5A GPR176 LENG1 CASQ2 CSGALNACT2 FAM3C OSER1 SPP2 ZNF620 TUBGCP2 RBMS3 CNGB3 COMMD1 ARHGAP30 IRS1 KCNJ10 TNS1 COLEC11 SLC17A8 ING3 LCMT2 UTP20 PAK4 ZNF385D MDH1 OSBPL10 CACNG7 BPIFC ZNF71 SC5D POLR2J SLC2A11 GALNT11 EVA1A GDAP1L1 VSTM1 NEK5 SI TAGLN2 COPB1 FIZ1 WNT2B KIF11 IBTK HECTD2 NHERF4 SGK2 BCL9L RHOC TMPRSS6 U2AF2 PPP1R2 SMARCB1 THY1 PRKAA2 GPD1L LAIR1 HYPK SORL1 DLL3 DPAGT1 ACTR6 CEP78 PRPF31 ACP7 SLAMF7 TRIM13 CHAC1 NCR3LG1 RHOV SRP14 TGM5 SH3YL1 CCT4 SS18L2 MAB21L3 SCYL2 MED13L CDKN3 TACO1 NAT14 C1QTNF5 RTF1 PLA2G4F NOC4L SOX6 PPP1R3C ZBTB47 SNX29 CLEC16A PSAT1 PATL2 LYZL4 CCK SAG ARHGAP44 SYPL2 ATP7B KCTD21 CYB561 DUOX2 WDR77 AMIGO1 ZNF706 TTYH1 CTDSPL2 FAM161A RMDN1 OVGP1 OR4B1 ZCWPW2 COXFA4L3 MED29 CALY TMEM150B MMP16 CD96 MOBP MFRP DCAF7 CD48 DDX47 FRMD5 WDR76 VPS18 CNBD1 CNOT3 PTPRH MYBL2 VANGL1 NCSTN BCL2L14 ABTB3 THRSP COPA SLC22A15 ZFYVE19 WDFY2 SELENOV GARIN5B IFT56 CCDC106 INO80D CD84 ARL11 SLC25A38 LENG8 SMIM17 STK32C CCNP CX3CR1 BAHD1 DUOXA1 ORAI2 FITM2 CKAP2 RPS13 CARD10 PHF11 SYT5 HNRNPF FASTKD2 SH2B2 MMP11 MTG1 KIAA1549 ANKRD54 ULK4 ELFN2 NEK3 EZH2 ZNF70 ARMC3 C19orf47 ZNF282 TWIST2 TDRD1 KCNJ9 GSG1 CDKN2C GADL1 TRAPPC4 OTX1 RPS7 PLEKHS1 EPS15 VWA2 UBN2 CKMT1A FAM234B GNAT2 TUBGCP4 SPTBN5 ADAM23 GMFB CLK4 RHEB ADAM8 FOXR1 HMBS CXCR5 UPK2 TRPM8 RAP1A SRSF6 CDAN1 NCCRP1 SPG11 NUCB2 PSMC4 GRHL2 FCER1G VPREB3 SBK3 MFNG TBC1D5 CPED1 PELI1 NLRP12 KLHL40 TMEM190 HABP2 TNFRSF17 FAM237A CREBL2 KCND3 ADORA3 GPRC5D ZNF628 DUOX1 GPR61 SAMD4B NHP2 GASK1A TIMP3 GOLM2 PPOX PLPPR5 TNNT1 CIMAP3 JMJD7 ERCC4 DUOXA2 GMFG NLRP9 EMP1 CASP7 TLCD5 TACR1 SPRING1 FBL HEBP1 PXMP2 EN2 GAS2L3 PCGF5 CMTM7 GSPT1 ACTR2 GPRC5A FCER1A LGALS1 USP40 DRC12 COX6B2 TSPAN12 MIF ALKBH4 OR4C3 ATP6V0A4 NLRP5 VENTX EXOC6 RNF11 EIF3L GNAQ ALX3 TENT5A SLAMF8 PRDM4 KCNH6 NECTIN3 ACAP2 ATP1A2 NLRP13 ABCC1 TBC1D8 ANO4 IFNL1 SPRED1 ZFP82 MBOAT7 TST BAIAP2L2 TNNI3 CDKN1B BRSK1 OR4C12 ZNF581 CCDC186 DDX42 LRP6 ADGRA1 SPINT1 RAC2 R3HDML BCHE GCNT1 SSTR3 HHATL GCAT STRIP1 ACKR2 LIMD2 NCALD MRC2 MYADM SPIC NPAS2 PTPRT CAPZA1 IVD PEG3 MRPL19 ZNF268 PDE3B ZNF784 PKIG MAP3K3 PLCXD2 GARIN6 ZNF529 USP2 PIK3C2A HHEX PLCB2 ABCG4 ETV6 CD244 TERB2 MIMS1 WDPCP ZBED2 ZNF461 DCLRE1A CFAP45 GALNT9 CAB39L ATXN7L3B VANGL2 ASB18 TGM7 MOV10 PPM1F RASGEF1A LGALS2 CTNNB1 VPS54 RNMT NR1I3 C15orf62 MFAP1 SHF INO80 CMTM6 STRC ACKR3 CASQ1 FBXO27 HTR7 PLD3 PLA2G6 SATB1 IL2RB ZNF398 SLITRK3 AGAP1 PUS1 CHP1 TLK2 DYNC1LI1 MAP1A VPS13A TGFBR2 GSTM3 SLAMF1 TOP3B RAD54B SVOPL GAB2 INKA2 CCDC70 ZSCAN29 PHYKPL SUPT5H ZNF26 GPR19 LRWD1 ESRP1 GOLGA3 RFX8 SOX10 ADAMTS4 APCS CMKLR2 CACNG8 ZNF566 OAF PRKCG TRIM29 LENG9 TMEM17 CD79B TANC2 ARHGEF12 POMGNT2 PDIA4 TNP2 ZNF786 DDX20 TOX2 ASB1 TMED9 UBE2S MAEL L3MBTL1 SLC16A1 DCAF8 SFSWAP TRIM69 ZNF140 DNAJC17 PIGM MCAM SERINC4 UBR1 USP21 NKTR AFG2B ALLC ZNF212 CYP8B1 CPO AKT2 APOLD1 RCSD1 YTHDC2 MPST SLC16A8 DRC11 RPL31 STARD9 IFT54 RPL11 LRIG1 DYRK1B OIP5 EEF1B2 OSBPL9 DLG1 RFK EHBP1 C1orf185 SEH1L POLE ARL1 PEA15 USH1C ALG11 NIT1 CYTH4 PXDN NHLRC2 TDRD3 ABLIM1 ALG8 CD247 GALNTL5 VIPR1 ZNF662 EIF2AK4 ADA OR4S1 NHLH2 TSEN34 POU2F1 FBXW8 WNT16 C22orf23 NYAP2 CRP KCTD14 PRKRIP1 STRADA ECHS1 EHD4 RSL1D1 B3GNT2 CPPED1 VPS36 SPRYD7 TFPT ATP5PB SCART1 KNSTRN SHISA7 DPYD DISP2 ZC3HAV1 TSLIG3B TIMM50 GEM CCDC9B CHFR NDUFS2 NARS2 NRAP SLC30A4 IFT52 ATG16L1 RMND5B P2RX2 ANKLE2 SLC25A26 SLC5A8 MYRIP SCN4A FUOM VSIG8 PSMC5 HIGD1A CYP2R1 THBS1 DPYSL4 NLRX1 CHST14 ANHX CCR8 OR4C45 ZNF382 SORD FTSJ3 CCN5 TP53BP1 OR4X1 PICK1 KPNA3 WWP1 NR1H4 MAPDA CCNDBP1 NUSAP1 RASGRP1 HDAC4 RPS16 CREG1 ZNF829 GPA33 PFDN2 ZNF793 UFC1 ZFP36 PPP1R12C MYOCD APOA2 RPS9 HINFP HYOU1 UGP2 CNIH1 N4BP3 CACNG6 RAB1A NECTIN1 BORCS5 RPL14 CSF1 SERINC3 MARCHF5 EPB42 TOMM40L ATXN7L2 CDH17 RMDN3 CNOT11 MANSC1 IGSF8 FCRL6 SSC5D PLCL2 BLTP3B PLPP3 VPS11 TMEM18 TMEM62 DLL4 ZNF605 ZNF582 KLHL25 TTC39A B4GALT7 ZNF524 KCND2 SLAMF6 SERTAD2 MGA RNFT2 RIMS4 JAKMIP3 ZNF621 PWP1 LDLRAD4 IDE CUX1 POLR2F AHCYL1 NDUFAF1 LY9 SMARCD2 OTOG TTBK2 CCDC47 KCTD17 SERF2 TMC4 HSPBP1 KNL1 ZNF331 DEDD THSD1 FCGBP MC5R ZNF462 CBL ANKRD63 RAD23B TRAPPC12 PSMA1 DDX51 GCHFR AMPD2 ADGRD1 AGBL1 PLEKHA7 EPN1 ST7L AFTPH MMP17 IL11 BMP4 NDUFS1 VIRMA EXD1 SBK2 CTTNBP2NL ZC3H7A OR4X2 DGKD RDH13 BUB1B NECTIN4 HNRNPAB DERL3 ABCC8 MDH1B CENATAC CPNE3 PLA2G4E DUSP16 ZNF425 RET MROH2A DYTN C2CD2L TPO MAPK1 OR10J5 PPM1J INPP5D TNKS2 TTPAL POU2F3 LITAF MSRB2 ELL3 ZNF260 NGF GTSF1L AKAP13 KCNJ11 USP35 ABCC6 CHIA CEP68 FAF1 VPS39 GH1 GATM PTPN2 LRRC27 CRYGN HNF4A SEC22C KMT5C RPL28 SLC1A4 ULK1 EBPL VRK2 ZNF354A EIPR1 NOL12 PWWP2B GNA14 POLE4 RPSA IGSF9 KNDC1 RFPL4A TMEM87A SNN PLA2G4D TTC9B CNPY1 CDC42EP1 B4GALT3 GNAI3 TXNDC11 RHBDD1 F11R PTPRJ CFAP46 RPS25 LRFN1 TAGLN3 EPS8L3 KCNC4 USF1 CHCHD10 RPP30 TRIM24 ELAC2 OR4C5 BTAF1 KCNK15 CGRRF1 GANC ZFP14 SNX7 KCNRG PPIP5K1 XXYLT1 GBX2 RAD51 ENTPD3 APOD PLEKHG2 AFAP1L2 ANKRD1 CUL1 CALCB EPS8L1 SIPA1L1

Column: 41598_2019_48002_MOESM2_ESM.xlsx-Supplementary_Table_S1c-Unnamed_1
Caption: and cognitive processes related to communication and elusive behaviors (Table 1 and Supplementary Table **S1c,d**)  Supplemetary Table S1
Genes (749): IPO9 ANKMY2 PDS5A ZNF19 KDM5B CAST RIIAD1 POLR3C SLX4IP SMIM36 CCDC63 RPRD2 HNRNPA2B1 HPD KIF5A DHODH MYL2 ZNF396 STAT6 RPL7L1 TPM2 CCL21 VPS72 DCTN2 PTPN7 PSORS1C2 BFSP2 ATP2A2 ZBTB5 IL11RA ECM1 ACKR4 RUSC2 ORAI3 CDK2AP1 SLC30A9 JAG1 DNAI1 MIP ACO1 IGF2BP3 MAD2L1BP SLA ERP44 SIGMAR1 ENHO ORAI1 RIGI CIMIP2B CCN4 MAP3K2 AQP3 RNF115 BTBD3 BHMT NABP2 CTSK PRIM1 ACAD11 PRR14 CCDC180 MRPL2 HINT2 ABCB9 ZNF713 FBXL19 TCTN1 MYBPH RHOF SLC22A7 ZSCAN30 NOL7 AMMECR1L MYORG BICRAL MINDY1 BCO1 RPTN SF3B4 RUNX2 PROC PI4KB SRPRB SHISA3 MRPL14 VARS2 ATP2C1 ZCCHC7 RGS18 BCL9 NFE2L3 ARHGAP9 AKAIN1 ZBTB39 APTX RNPEP PSMD4 PPP2R5D HVCN1 KIT CRCP TARS2 CYP27B1 PPTC7 ABCC10 COL10A1 ENPP5 RSPH4A B3GNT4 CRPPA TMEM71 PAK5 LAMP5 GSDMC GPN3 DGKE HIP1R PIGO ATP8A1 HSD3B2 GNE TRABD2B FRMPD1 IWS1 CTDSP2 TMEM248 NWD2 TMEM108 EDN1 GABPB2 ANKRD34A VCP CPNE4 SLC39A5 DTNA HS6ST1 PGCKA1 C2CD4D SPINK4 POLR1C CAAP1 EN1 FBRS ZNF423 NAV1 CD63 PGLYRP3 TUBD1 UBE2R2 UBA5 MSANTD3-TMEFF1 ZNF48 RPRD1A DMGDH ACTN2 HSD17B6 NOL6 CAPN11 PIP5K1A CHST9 ENPP4 TSPYL1 DNAAF11 CPD NR4A3 TCTN2 COX11 TMEM156 HORMAD1 TCF19 RILPL1 DDIT3 VEGFA HOMER1 P2RX4 MYL6 HCAR2 CIART YIPF3 DCAF10 SPATS1 PAX5 OS9 SBNO1 NDRG1 KLHDC3 HEATR3 MPHOSPH9 TEK STOML2 LIMCH1 TMEM33 ZC3H10 ZNF668 SEL1L2 RILPL2 ZCCHC8 RGP1 TDRKH APH1A KLHL5 BTG2 TMEM100 BLMH STAC3 MYO7B IST1 RFLNA BOLA1 MARCHF9 ZNF664 KPLCE FAM114A1 AQP4 TMEM183A C17orf67 VMP1 SV2A ANKRD35 ATP23 NPVF TMOD4 TXNIP PHF20L1 OTP ASTE1 DNPH1 RPP25L NSRP1 TBX15 RCAN2 SCNM1 GJA8 DCBLD1 TDRD6 AP1G1 TLN1 SIRT5 PRR11 CCHCR1 RFX6 EXOSC3 CTSS GTF2H4 RANBP9 BNIPL HIVEP1 HSP90AB1 BZW2 ANAPC5 TSFM CAMKK2 ITGA7 TRARG1 TMEM265 NPY ITGAX PEX11B CAVIN4 ADAMTSL4 HYCC1 PRPF3 ASXL3 PMFBP1 LRRC73 ADORA1 TSPYL4 MLXIP SNRNP35 EPB41L3 MEP1A SMIM14 TJAP1 POU5F1 IFNK COX6A2 INHBE NCOR2 ZNF687 FLRT3 MRPL3 CUX2 CGN SDR9C7 TMEM63B ZNF821 UBAP2 TRAFD1 MSMP CUL7 GOLPH3L CREB3 KCNQ3 CYP27C1 FAM221A STXBP4 ZNF697 PHGDH SETD1B IFT81 ZNF397 KLF3 KLHL12 PDGFRA SRSF1 GPR37L1 CMC2 VPS37B PMEL PHOX2B TOPORS PHACTR1 INHBC LRRC72 DLK2 RGS1 ADIPOR1 MRPL9 H3C13 CDC42SE1 STK31 GDF11 PLCB4 TAC3 GSDME ARAP2 SETD1A CHI3L1 CALHM6 ARL8A CUEDC1 TCHHL1 EEF1AKMT3 IL6 SRF EFNA5 RELL1 SETDB1 NUS1 RNF34 NUPR2 MTRFR ETV1 PGM2 C6orf15 ESF1 FRK DNAH11 PTRH2 LINGO4 ERCC3 ZNF768 AGR2 PRSS8 RDH16 TF DYNLRB2 THEM5 PLA2G7 CCDC178 LRP1 TPST1 MBD6 MOB3B LIX1 CDK4 MEOX2 ZNF507 SHMT2 IL23A THSD7A GRXCR1 NSUN7 ADGRF5 CMIP TSPAN31 NEMP1 TBC1D1 DHX38 NFKBIE SLC29A1 SEPHS2 LRRC19 ASAP1 ANXA9 GUSB CCIN SHISA4 ADCY7 SPAG8 BAG1 BRD7 CERS2 TOPBP1 FUS SCPEP1 PLEKHB2 LHFPL2 PCTP UGDH CD160 H2AC21 CCDC182 PRSS36 HP POLH UNC13B FAM162B LRRC43 RSPH9 SNX20 KMT5A KLHL7 RBMS2 LGR6 RNF41 ROS1 LIAS N4BP2 AVIL RECK SELENOF SPMIP4 CYP39A1 ISM1 TRIM72 PPFIA4 ARNT DPY19L3 DTX3 EFR3A ELP2 CLTA DDX55 AP3B1 OTUD7B THEM4 RNFT1 SLC35B2 NXPH4 NUP42 CRIP3 ZNF646 UBE2K ABR TMT1B COIL SFTA2 SMARCC2 ERBB3 LGALS8 SBDS ANKEF1 NIPSNAP2 RGS13 FAM216A PLCB1 EFCAB5 PLEKHO1 CMPK1 KLB SAP130 NKD1 INVS RGS21 DGKA ANAPC7 SLC25A27 ZNF318 TSPAN13 SYT2 CYLD GAN CELF3 RAD9B NEK11 YPEL2 IKZF4 LMOD1 CNTNAP5 DNAJC13 MYL6B OGFOD2 NOD2 TMEM120B ADGRL2 TIPE2 CLIC5 POLR2D STX17 EDARADD RHOH MAPKAPK5 CCDC107 KCNIP4 ATXN2 GDPD1 TENT2 PIAS3 MOCOS CD72 ERAP1 SMG8 TLR10 TEX10 ZP4 ARHGEF25 PAN2 NUDT17 NAA25 GPNMB SNX13 KPRP RPS6KA6 COXFA4L2 KIF24 ZBTB14 TASP1 CUL9 ZNF629 MMD NOL4 BRAP CBX3 B4GALT1 CHST4 ITGAL SPTLC3 MAPRE2 SEPTIN1 KDM2B HSD3B7 ATXN1L CS TESK1 WARS2 TMEM170B LMO4 PTK7 CHCHD2 GTPBP2 OAZ3 TRIM37 PIP4K2C ARID3C CCL19 CA9 LNPEP KNTC1 LIX1L RBM8A MKKS POLR1E CLASP1 XPO5 AMOTL2 NUDT2 NDUFAF5 CCDC92 TIMELESS APBB2 KLC4 SH2B3 SUMF2 FMOD RORC BHLHA9 TMEM106B RNF40 DPP10 CALN1 MTMR11 PLAA WDR19 KAT8 MALSU1 SPMIP6 RPS6KB1 JMY ALDH1B1 NFX1 CHIT1 TRA2A OSBPL3 ANKRD52 RABIF CDSN CDH2 TUFT1 TLR6 ERO1B SNAP25 SNX27 SCIN ZNF24 ADGRF1 GLS2 TAT KPNA5 RWDD1 DCTPP1 ARPC3 MYL11 METTL1 TG TGFB1I1 GPR17 PSMB4 PPP1CC TMEM8B ADTRP CCL27 TMEM116 FAM221B TLR1 STIL ACP3 APOF HHLA1 SLC6A4 RAPGEF5 PLCG2 IGFBPL1 MMP19 PRUNE1 PIK3R4 DCAF12 MCL1 SLC39A6 SOSTDC1 ITGA10 SELENBP1 NT5DC1 H2BC18 ANKRD66 GALNT1 HLF MTR NDUFB6 POGZ OR10P1 RDH5 CYB5R1 DHX40 ENSA SNX10 SLCO2A1 PTCRA B4GALNT1 NPR2 RYK PITPNM2 PPP1R1C WDR33 SKA2 P2RX7 MORN3 ST3GAL1 CDCA7L HAO2 SPRYD4 ADCY8 BIN1 TDRD7 MARVELD3 FAM219A ZNF689 PCSK1 GRHPR CNTFR PHF24 VGLL2 CAP2 CMYA5 STX1B UCHL1 FBXO10 CFAP119 KIF2B MYO1A MRPS18A VKORC1 PHLPP2 EIF2B1 PDZK1 TRIM25 SCAMP1 VPS45 PYM1 TMEM215 UBE2T PHKG2 GNMT ATOSB BAZ2A TIMM17A TRMT10B ELF3 GFOD1 GJA5 GBA2 SEMA6C NAB2 DCTN3 SUPT3H STAT2 AARS2 LIMS2 ARHGEF39 NUP153 MARCO C1orf54 RAB5B RSRC2 CDC5L SIT1 IFT74 C16orf46 TMIGD1 RNF38 DTHD1 CHMP5 ESYT1 ZUP1 RYR2 CA14 BCKDK TRAPPC3L UGGT1 CYRIB RBM47 ACP6 PRSS53 GALT AGAP2 TBC1D7 CDYL2 CDK2 DNAJB5 GLI1 MLLT11 MTX3 PHKG1 KIF13A SUOX CNPY3 COQ10A STX4 LYSMD1

Column: 41598_2019_48002_MOESM2_ESM.xlsx-Supplementary_Table_S1c-Unnamed_2
Caption: and cognitive processes related to communication and elusive behaviors (Table 1 and Supplementary Table **S1c,d**)  Supplemetary Table S1
Genes (824): KPLCE OSBPL3 EN1 DCTN3 CUL9 ACAD11 TLR6 JMY TSFM IKZF4 CIMIP2B WDR33 CFAP119 MRPL3 MEP1A VKORC1 TCF19 ZNF396 GJA8 PLEKHB2 CD63 COX6A2 KIF13A GNMT KLB COIL BCKDK ANXA9 CBX3 TMEM108 TMEM71 ABCC10 FAM221B ZNF19 DNAJC13 PRSS8 TOPBP1 FBXL19 CA9 TDRKH RORC NEK11 NAV1 ATP2A2 DNPH1 DCBLD1 MARCO BAZ2A ATP5F1B CLASP1 ITGAX TRAPPC3L ZNF423 PSMB4 NAA25 UBE2E3 LIMS2 ITGA7 MORN3 PLCB1 SRCAP PHF24 MRPS17 IFT74 STXBP4 SLA TPST1 POLH PIAS3 BFSP2 ARL8A ADAMTSL4 CDYL2 TBX15 DNAH11 ECM1 BLMH RNF34 UBAP1 PCSK1 GTF2H4 ATP23 ACO1 SCNM1 ASXL3 MRPS21 P2RX7 LMO4 MAPRE2 BAG1 PPP1R12B DHX40 RNF41 DENR NT5DC1 COL10A1 PSMD9 ADGRF1 MMD CRCP HSP90AB1 SUPT3H LGR6 PPP2R5D ACKR4 R3HDM2 PIK3R4 RGS21 RILPL1 NOL7 DHX38 POU5F1 RIIAD1 PPP1CC TRIM37 HEATR1 C6orf15 KAT8 CCDC180 VPS72 SLC35B2 MAP3K2 BNIPL MRPL9 CYP39A1 ATMIN KMT5A TMEM265 ARPC3 PTPN7 THEM4 H3C13 CYLD IFT81 RGP1 BCL9 CALN1 HCAR2 HPD TLR1 BHMT YIPF3 ASL VPS29 PRUNE1 PDZK1 TIPE2 CRIP3 STX4 SLC25A51 KDM5B LIAS ASAP1 GSDMC SFTA2 FUS KPRP PLEKHO1 CMC2 TESK1 LRRC43 RIGI TCHHL1 PLCG2 IL23A POLR1E APTX CCT6A RDH16 TEX10 GNE UBE2K CCIN SLX4IP KCNQ3 TMEM33 RBM47 GRHPR EEF1AKMT3 ESYT1 ANKRD35 RHOF CDK2 CDSN MYL2 VPS45 STX1B MTRFR IPO9 NSRP1 ALDH2 XPO5 ZCCHC8 MBD6 YPEL2 UCHL1 TMIGD1 TMEM106B HSD3B7 SMG8 CDCA7L MINDY1 KLHL5 RFX6 SHMT2 UBA5 NWD2 CTDSP2 ADCY7 RWDD1 WDR19 BCO1 TMEM215 STX17 RNF40 OS9 ARHGEF25 SNX13 MRPS23 RANBP9 KIF24 KLF3 CAVIN4 PIGO VGLL2 SLC25A27 MSANTD3-TMEFF1 ESF1 CD72 PPP1R1C PLCB4 ZNF668 ATXN2 PDE1A PI4KB IVL GALT PIP4K2C BOLA1 PHACTR1 NKD1 SMARCC2 ADIPOR1 ADTRP KIT UNC13B AMMECR1L GFOD1 ZNF768 ROS1 NUS1 RNFT1 FRMPD1 EFCAB5 ATP8A1 PYM1 MIP POLR2D TJAP1 TRARG1 SIGMAR1 CNTNAP5 SETD1A DTX3 H2AC21 C17orf67 ETV1 NUP153 DGKE SETDB1 ORMDL2 NR4A3 MEA1 RYK ERAP1 VPS37B LRRC73 DGKA SLC39A6 OGFOD2 IL6 MRPS18A ALDH1B1 PRIM1 SELENOF COXFA4L2 WARS2 ZNF24 LHFPL2 HYCC1 FBRS CPD AGAP2 CS TSN ZNF687 GRXCR1 HSD17B6 CLIC5 CDC5L CTSS VEZF1 RSPH9 NOD2 LRP1 INHBE AP1G1 SHISA3 SNX27 SAP130 IST1 MYBPH VCP LYSMD1 TMEM120B TOMM5 MYL11 CNPY2 OTUD7B TRIM25 NAB2 RPP25L ZCCHC7 POLR1C HP TUBD1 ZNF664 NFE2L3 MTR ATXN1L MYO1A ANKRD66 LNPEP CHMP5 TOPORS CHST9 RPL7L1 TMOD4 BIN1 DNAI1 MRPL2 VPS33A CYP27C1 ARMC5 CHST4 GPHRA LRRC72 PHLPP2 INO80C EPB41L3 GLS2 GPR37L1 CPNE4 PPTC7 SCIN MOCOS GOPC GPNMB KCNIP4 ERP44 TEK MALSU1 CIART MARCHF9 MARVELD3 PHGDH INVS CELF3 EFR3A PHKG1 AP3B1 PROC CERS2 DCTPP1 SPMIP4 CAST ITGAL TPM2 CCDC178 GPN3 DPP10 CCL27 ADCY8 PLA2G7 LIX1L ARID3C EDN1 DMGDH TMEM156 RFX5 CHI3L1 KNTC1 TMEM63B ARAP2 MKKS TOMM7 DSE B4GALT1 PGM2 PCTP TCTN1 NACA MRPL14 RAB5B RPRD1A FAM8A1 ZNF318 DTNA BZW2 MOB3B AGR2 CDC42SE1 CA14 FAM221A POLR3GL ST3GAL1 NOL6 CAAP1 PGCKA1 PRSS53 TASP1 PMFBP1 BRAP MLLT11 ZSCAN30 RBM8A N4BP2 ARHGEF39 LGALS8 GPR17 RFLNA FAM216A NEMP1 SMIM14 ZNF713 PEX11B TOM1L1 TXNIP RPL9 EDARADD NDUFAF5 FLRT3 ERCC3 PSORS1C2 CDK4 TRA2A ADGRL2 RAD9B PITPNM2 NPY BTG2 SUMF2 TMT1B EIF2B1 TMEM116 ERBB3 ZNF48 SPINK4 GUSB KIF2B CCHCR1 PHOX2B CCDC92 ACTN2 THEM5 DNAJB5 COQ10A TRAFD1 DCAF12 NPR2 ZBTB14 CMPK1 TSPYL1 TCTN2 ISM1 TMEM8B TRABD2B GABPB2 IGF2BP3 FRK DPY19L3 ADGRF5 STK31 C2CD4D S100A10 SHB TRMT10B ARNT TLN1 CMYA5 KLHDC3 CDH2 LAMP5 NIPSNAP2 CNEP1R1 H2BC18 GDF11 KPNA5 RPS6KA6 HSD3B2 TARS2 C1orf54 UBE2R2 FAM168B NSUN7 KLC4 ABCB9 TDRD7 ENHO CYP27B1 SLC6A4 FAM114A1 ANAPC5 BRD7 PHF20L1 CCN4 PIP5K1A HS6ST1 SLC29A1 UGGT1 SIRT5 P2RX4 NUDT2 MYL6 ELF3 ZNF821 PDGFRA NABP2 AQP4 DCAF10 S100A11 GLI1 B4GALNT1 DYNLRB2 GAN WDR41 AARS2 SPAG8 PA2G4 MTX3 TSPAN13 SRPRB SCAMP1 PLAA NDUFB6 SELENBP1 GSDME TXNL4B ATP2C1 HIVEP1 TUFT1 LIX1 TBC1D1 AKAIN1 FAM219A HINT2 SHISA4 RIOK2 AMOTL2 TMEM170B NXPH4 ZC3H10 CLTC TF GLIPR2 HLF JAG1 POLR3C ZNF646 SF3B4 AHR PSMD4 RUNX2 ANKRD34A ZNF689 HS2ST1 GYPC SMU1 HEATR3 LINGO4 IFNK PTGES3 CNPY3 ANKRD52 SNX10 ORAI1 THSD7A CHCHD2 CD160 TMEM100 RNPEP IGFBPL1 HNRNPA2B1 METTL1 CCL21 PPFIA4 PTRH2 RYR2 DDX55 ENPP4 RHOH CAPN11 DNAAF11 MAPKAPK5 ACP3 ZNF507 ZNF629 CMIP DLK2 ANKMY2 SEPTIN1 KIF5A SKA2 MYOG ZBTB39 RPS6KB1 AQP7 SCPEP1 TIMM17A SMIM36 KLHL7 GJA5 RNF115 RNF38 MMP19 CYB5R1 SLC30A9 CUX2 GDPD1 PSPH HHLA1 STAC3 SUOX DHODH ATOSB SEMA6C TG TSPYL4 TMEM183A MEOX2 MPHOSPH9 UBE2T PRPF3 MYORG MYO7B BLOC1S1 SYT2 SEL1L2 SPTLC3 C16orf46 IL31 RABGEF1 BTBD3 APH1A DNAJC14 HVCN1 SPMIP6 MTMR11 GTPBP2 CGN APOF RECK IL11RA SOSTDC1 STAT2 KDM2B SNRNP35 AQP3 PDS5A OR10P1 ENPP5 SPATS1 CCDC63 CNTFR HIP1R FAM162B HORMAD1 RELL1 ORAI3 PHKG2 ZNF697 LIMCH1 TRIM72 UBAP2 RDH5 PAK5 HAO2 ZUP1 APBB2 SRF CREB3 KLHL12 PTK7 DNAH10 ERP29 RGS18 GTF2H3 STAT6 SRSF1 SLC39A5 PAX5 ARHGAP9 RGS1 SV2A OAZ3 TAT CDK2AP1 RPS26 RABIF SLCO2A1 ARHGEF4 UGDH CLTA COX11 EFNA5 TLR10 SEPHS2 CCL19 PGLYRP3 NOL4 ADORA1 CUL7 TENT2 CRPPA GALNT1 RILPL2 GOLPH3L CCDC182 SBDS TGFB1I1 VEGFA OTP STIL RPTN DTHD1 ERO1B NFX1 BICRAL CCDC107 FBXO10 NDRG1 VMP1 DNAJC10 PMEL GOSR1 NUP42 RCAN2 DIABLO TSPAN31 PEX6 INHBC ZBTB5 RAPGEF5 FMOD DDIT3 CHIT1 CALHM6 NUPR2 CUEDC1 VARS2 ANKEF1 TAC3 LRRC19 DNAJA1 IWS1 EXOSC3 RSPH4A BHLHA9 PRSS36 MSMP RPRD2 RUSC2 ASTE1 MYL6B PTCRA LMOD1 SNX20 ELP2 B3GNT4 SPRYD4 PAN2 NPVF ZNF397 MCL1 SETD1B SIT1 ENSA SLC22A7 TMEM248 TDRD6 NCOR2 CTSK ZP4 POGZ TIMELESS RBMS2 DCTN2 MLXIP SDR9C7 HOMER1 CYRIB PDE8B RSRC2 ANAPC7 ABR OC90 AVIL CAP2 NFKBIE SNAP25 SBNO1 RGS13 SH2B3 TBC1D7 STOML2 NUDT17 MAD2L1BP ARL6IP4 ACP6 PRR11 PRR14 GBA2 CAMKK2 ITGA10
